Paper: PMC8913557
Gene lists read by software from the paper's tables and supplementary files (Rummagene). Names were converted to human gene symbols, whatever the organism studied; row order is not kept.

Column: main.nxml--Formula_code
Caption: The post compression evaluation was performed and the results are presented in **Table 6**  Post compression parametersF1F2F3F4F5F6F7F8F9F10F11F12
Genes (10): ATP5PF, F10, F11, F12, F2, F3, F5, F7, F8, F9
